Paper: PMC4261775
Gene lists read by software from the paper's tables and supplementary files (Rummagene). Names were converted to human gene symbols, whatever the organism studied; row order is not kept.

Column: 13014_2014_1171_MOESM5_ESM.xls-Sheet1-Unnamed_5
Caption: In directly irradiated cells that successfully transmitted a bystander response (direct bystander positive; DBP), **5**  Additional file 5: Class comparison of genes differentially expressed in H1299 shRAD9 4 hours after irradiation in bystander positive cells. (XLS 170 KB)
Genes (216): H2BW2, EIF3C, WDR82, ANKRD13A, IMMT, PAPOLA, C3, DNAJC5, KMT2C, CNTRL, AMDHD1, H1-4, PDZD8, ISY1, KCNMA1, PHF8, ZNF451, CDK11B, CCNK, KRTAP5-10, SRGAP2B, USP16, RAB3B, USP42, TLK2, ID2, LPP, PARP1, MMP14, C10orf95, RBM39, NYX, PSMD2, SCGB1A1, GDF15, SLC8A1, KLC2, TXLNG, LEO1, CALB2, C1orf35, SYT1, MIER1, NAPG, DBF4, YIPF5, PSIP1, ATP7A, ABL2, GPATCH1, IRF9, MRPL30, ASNS, ZNF518A, PPM1F, MOB1A, TBL1Y, CATSPER2, CDV3, ZNF480, AKIRIN2, PPP4R2, ASCC3, EVI5, GTF2A1, KCTD3, PIK3CG, MT-ATP8, DUSP9, SYNE2, SUN3, CTNNAL1, ALG11, MTCL3, TAF3, AFF4, AKAP9, PRR11, SAPCD1, PPHLN1, BMF, DIAPH3, KCTD20, KNL1, NCOR1, CCDC181, ADRA1B, AKIRIN1, RALBP1, GOLGB1, PIBF1, MARVELD2, NADK2, SNX1, CYP1B1, CCDC144A, PPFIBP1, SLF1, ANKRD12, STIL, LUC7L3, SH3KBP1, CDC40, ZCCHC17, PTTG1IP, EIF2AK2, TCEA1, CHAC1, GIPC3, LRRFIP1, VNN2, CEP95, ZEB1, WASHC4, ZNF469, STX16, ADM2, FAM161B, LPAR3, NBPF10, LARS1, FGFR1, ATF7IP, OTOA, CEP128, DNM1L, THOC2, TBL1XR1, LSM3, ACSM5, FNIP1, MAP1B, UPF2, USP43, DCST2, UGGT1, OTUD3, RIOK1, PKN2, DDX10, H1-5, ZFC3H1, PARP14, BCLAF1, BRCC3, VCF2, CEP350, LRATD1, HOXA6, PALLD, MYO5A, MGAT5B, WHAMM, ARHGAP11B, GPATCH11, PCK2, SSH1, PER3, SRRM2, PTPN11, OTX1, CCSER2, LIMS1, KCTD9, LSM14B, LARP7, OSBPL2, NAV1, BLZF1, ROCK1, ERCC6L2, FAM161A, SDAD1, CLSPN, MPDZ, KIRREL1, TCAF1, USP10, WWP2, HORMAD1, LPGAT1, OPA1, SMC4, CEP57L1, DCBLD1, CXorf38, ANKRD11, NPAP1, MRE11, AFDN, BIK, RHOQ, AGFG1, MTRFR, DYNC1LI2, PTN, YBX1, CCDC150, HNRNPA2B1, ALKBH8, SF3B1, TSPAN11, NUAK2, DDX55, CBX1, HMGB1, CCDC47, FBXO27, GAPVD1, ZHX3, EGR1, DSEL, SCYL2, UTP23, DCAF8, YAF2

Column: 13014_2014_1171_MOESM1_ESM.xls-Sheet1-Unnamed_0
Caption: RNA. Real time qPCR was performed for selected genes using Taqman assays (Additional file **1**)  Additional file 1: PCR assay information and Ct values. (XLS 42 KB)
Genes (21): VNN2, LIMCH1, ADCY7, ACOT11, PMEPA1, NNMT, PDE2A, ZNF480, ATF7IP, CCNF, CD86, STAT6, PRDM1, PIF1, GIPC3, STEAP1, FBXW12, PTOV1, DOK3, NUPR1, SEPTIN7

Column: 13014_2014_1171_MOESM1_ESM.xls-Sheet1-Ct_table_for_Figure_3A
Caption: RNA. Real time qPCR was performed for selected genes using Taqman assays (Additional file **1**)  Additional file 1: PCR assay information and Ct values. (XLS 42 KB)
Genes (16): LIMCH1, STEAP1, DOK3, VNN2, PIF1, NUPR1, NNMT, PDE2A, ZNF480, PRDM1, ACOT11, SEPTIN7, PMEPA1, FBXW12, CCNF, GIPC3

Column: 13014_2014_1171_MOESM4_ESM.xls-Sheet1-Unnamed_5
Caption: differentially expressed (p < 0.006 and false discovery rate, FDR < 10%; Additional file **4**)  Additional file 4: Class comparison of genes differentially expressed in H1299 shRAD9 cells 4 hours after direct irradiation (corresponding to bystander positive). (XLS 358 KB)
Genes (463): GPATCH1, SPI1, STK17B, CBX1, CTNNAL1, XRCC2, RAB3B, FAM120A, SRSF11, NXT2, GEMIN5, SLC45A3, EML4, ZNF525, SFSWAP, STARD8, GTF2A1, PRR11, C12orf76, ARHGAP19, GOLGB1, ATP8B2, LPGAT1, MT-ND4, CLIP4, TCAF1, APOLD1, BCL9L, CAMK2D, CDKN2D, PGAP1, FGFR1, STAG2, MLF2, ASCC3, RACGAP1, CBFA2T2, CDC42SE1, PRXL2A, ILRUN, CHD9, TRIM38, DNMT3B, MAML1, PPFIBP1, LSMEM1, EIF3A, KIFC1, DIAPH3, PALLD, DDX55, H1-4, ZNF577, C1orf74, MT-CYB, FBXO27, CEP128, ERCC6L2, GPX8, SLC41A2, NUDT6, HUWE1, PARP1, POU3F2, TBL1Y, ZNF326, SDAD1, CEP350, WWP2, ATXN2, CFP, METTL21A, BRWD1, INCENP, INPP4B, CHRNA10, AKAP9, OSGIN1, KCTD20, CENPA, TLX3, MIER1, PGM2L1, TSHZ1, CDCA8, SPTLC2, KLF4, KCTD16, CDC25C, CARS1, CDV3, SLC8A1, ATP2A2, CD14, LIMS1, SNX18, KIF23, PSRC1, SKA3, USP27X, SMPD3, OTUD3, PHF6, CYCS, GPATCH11, ZEB1, FAM13B, ASPM, KIF14, FER, UTP23, CCSER2, NPAP1, YIPF5, KMT2C, ZNF165, RIOK1, CDKN1B, PPHLN1, SERTAD3, UTP25, TTC33, MTCL3, H2AB2, KCNQ5, GAPVD1, MIS18BP1, ZNF789, TMEM187, ATP7A, NEK1, TMEM138, CIMIP2A, TREX1, P2RY1, BLOC1S5, EIF3C, DNM1L, FURIN, TXLNG, ZMYND8, DLG1, TAF3, DLST, USP42, AURKA, SERPINB9, CHAC1, DCAF8, SIGLEC16, HYLS1, NCF1, MMP14, MYLK2, PTTG1IP, SACK1D, ZNF469, CCNA1, GUCY1A1, CALB2, UACA, BLZF1, SLX4IP, PCK2, BTD, DEPDC1, ANKRD13A, WEE1, ADCYAP1R1, SP2, KIF13B, PTPN14, ATF6B, GNRH1, ING5, KIF20B, TRIB3, ZNF518A, CAP1, SERHL2, TMEM209, HOXA6, SLF1, UBALD2, ZBED1, ESS2, MKI67, PLEKHG5, POC5, KIF1B, RELB, KCNMA1, STRA6, TFAM, ARHGAP11A, CDCA2, SGO2, LARP7, WASHC4, OPA1, MAFA, OCA2, IL6ST, SYT1, GAS2L3, TXNRD1, LONRF1, ZNRF1, SP9, UHRF1, NDC80, G2E3, HOXB5, SLC67A2, SLC4A8, SMC1A, CLSPN, TCF7L1, EPS15, PDGFRL, EME1, NEURL1B, CALHM4, BORA, KRT80, LEKR1, PGGHG, BRD3, IFIT3, TET2, PALM3, PDE4D, METTL2B, QPCTL, ARL14, CTDSP2, NAV1, ARHGAP33, SERF2, MXD3, HEMK2, SNX1, DDX52, CXorf38, DNAJB5, APLN, DSEL, CEP152, HOMER2, ELF1, HNRNPA2B1, CCSAP, FOXD4, SPATA33, GTF2IRD2, CEP83, POU5F1, H2BW2, HJURP, NDE1, PIP5K1C, NR2F2, PHGDH, CCNF, RNF157, C1orf35, BNC2, PARP14, STK4, KIF18A, LPCAT2, ZNF480, IMMT, YBX1, DYNC1LI2, FBXO43, TROAP, ST8SIA4, TP53INP1, EBLN2, FTL, EXOC7, VNN2, COX19, NME8, SLC35E1, FAM161A, ID3, USP10, RUMY4, CRYGS, UGGT1, KNSTRN, EXPH5, ATOH8, LARS1, RGCC, ABL2, NAA35, LAG3, CDC40, BDH1, CCNG2, ATP2B1, ACACB, UBE3B, MBTD1, MMP1, TMEM151B, IRS1, CDK11B, MYBL1, EIF5, HNRNPU, ID2, CLEC4A, SRGAP1, KPNA1, MT-ND1, PAPOLA, RPL27A, PRSS23, NAIP, PIK3CG, GPAM, ADRA1B, RUMY1, NCAPG, FAM161B, PLK1, DNAJC21, THAP3, PCF11, ALG11, ADNP, ADM2, PGF, PCYT1A, CBS, ZCCHC17, PDZD8, POLH, PSIP1, TPR, DAB1, TYW1, BRD8, PIF1, IFI6, LYG1, APOL1, RASSF1, BRCC3, PTPN11, IFIT1, RALBP1, SYNE2, AFDN, BCL2L1, SUN2, RTKN2, PDCD7, CKAP2, AMY1C, AKIRIN1, APBA1, COQ5, BBX, CYP27C1, ZNF850, TPTE, MGAT5B, OTX1, PLAC8L1, SCYL2, DDX10, KIF20A, IPO9, ASNS, ZNF451, USP16, UBAP2L, TESMIN, LSM3, PKM, TTLL5, C3, OPLAH, SKIDA1, JDP2, H1-5, FBXW12, TLNRD1, FAABTP, MYPN, SHH, TTBK2, SF3B1, MSANTD4, RPA4, CCDC181, PRR15, TCEA1, ZDHHC21, EHBP1, PTAR1, MT-ND2, DCBLD1, UCN2, FAM193B, GTSE1, ANKRD10, CCNK, ZKSCAN1, DSTYK, CCDC47, FGD4, DHDH, PRPF38B, SPDL1, AVP, ANKRD11, ATF7IP, UBE2Z, AFF4, KLF7, TRIM59, PTN, CDKN2C, SCN3A, SLC40A1, CPT2, LEAP2, HAUS5, ANKRD12, ARHGEF39, CENPE, FAM110A, ADD1, SMAD3, ATP10B, CTSK, NAPG, TCF25, RAB12, ARL6IP1, ZFP69B, NAPA, THOC2, DEPDC1B, EPHA10, KLC3, KCTD3, ATG16L2, PNRC1, OSBPL2, STYK1, SPATA13, MAP1B, GSTM2, EIF2AK2, PARD3, PDCD4

Column: 13014_2014_1171_MOESM3_ESM.xls-Sheet1-Unnamed_7
Caption: and H1299, which revealed 1845 genes differentially expressed between these two classes (Additional file **3**)  Additional file 3: Class comparison of genes differentially expressed in H1299 shRAD9 vs. H1299. (XLS 1 MB)
Genes (1418): PCK2, CHMP6, ARSA, NRSN2, GLI3, MCIDAS, EVPL, TWIST1, AKAP19, NEFH, CNFN, CPQ, TTC36, FTH1, CCNG2, ELFN2, CTNNA1, SNX8, FCMR, REP15, UBE2L6, VPS11, TCAF1, KRTAP10-8, ACTA2, DNASE1L1, RASAL1, MCMBP, SLC25A19, MEAK7, ING5, LSR, B3GALT4, CCDC197, FAH, SLC46A3, USP27X, PTP4A3, BMP8B, ZNFX1, TP53I13, HPS1, TRAPPC10, B3GNT9, SLC25A16, KCTD3, CCDC86, UMOD, MCM10, MYB, AHNAK, G6PD, CTSE, TMCO4, GALNT16, PUS7, TRIOBP, ATG13, ZNF713, INF2, PGAP6, NFATC4, FNDC4, ARAP1, ABHD4, PEX7, DOT1L, C17orf58, WNT10B, ANK1, LPAR1, BEX1, MAPK14, ZNF426, PRSS16, SSX2, DHX34, ATXN1, SSH2, RPS6KL1, ANKRD40, ARHGEF4, NOM1, ASB2, CASS4, SPTAN1, DGCR6L, BAMBI, KRT86, KAT5, IFITM1, ITGA1, ZNF688, GSTM3, PPM1H, PLTP, GSTO2, KCTD1, RASSF6, AGBL4, CFAP144, LHX6, NSD2, UHRF1, TMOD1, JMJD6, CXXC5, WDR93, LEKR1, CAP1, LAMTOR1, PVALB, QRSL1, IL1RN, ADGRB1, MLYCD, ZNF439, PEX39, KATNAL2, NOXA1, RBMS1, PPP1R1C, SBSN, SCYL1, ZBTB42, PDK3, AMDHD1, KBTBD11, TRIM58, ADRB2, ZNF415, PLPP3, NKAIN4, EID2B, GPATCH4, TMEM128, ADCYAP1R1, ELOVL6, QSOX1, TCN2, GCNT1, ZNF185, PRKCD, CHRNA5, CYB5D2, EXOC7, CCDC122, REEP2, RAN, RECK, ADCK5, TESMIN, CSKMT, P3H2, OSBPL5, KIAA1549L, ADTRP, ACADS, FTL, MDM2, SMIM10, ADD3, MTURN, PPM1J, RERG, NAALADL2, LONRF1, HORMAD1, NPAP1, PRRX2, MBIP, EXOC2, SLC25A21, HLA-F, BCAP29, POLG2, NDC80, FHL3, AMACR, GJC1, CREG1, MAVS, LRRC56, SHROOM1, MXD3, DKK3, MYRIP, SUN2, RAB9B, GTF3C1, SEPTIN8, MSX1, SIRT5, ADCY7, DTWD1, TTBK2, SREBF2, POLR1B, FOSB, TMEM64, STAT1, GJC2, ANKRD36B, TP53INP1, ASS1, SLC48A1, DDRGK1, CALY, PRDM1, TTYH3, ABCD1, MOK, NLRX1, DMKN, STX1A, ITPR3, ZNF300, GRAMD1A, HSBP1, PAG1, MT1X, CCDC169, NXT2, UNC119B, NDUFA10, SYNE2, TDG, TMEM121, LRRC42, PLXND1, ZDBF2, ZFYVE28, WDR43, GGACT, LRRFIP1, PRLHR, EFNB1, TSBP1, C5orf63, GRINA, NABP1, NAT14, PHLDB1, TTLL1, RABL2B, DLX4, LAMA3, NAT16, IL32, PLPP2, HOXB2, LAMA5, HSPE1, TCF7, MACIR, C1orf226, ATG2A, CORO1B, ADRB1, SLC31A1, JAK3, GALNT6, BET1L, ZNF630, SNN, TCEAL8, TMEM37, AKIRIN2, SATB2, AFG3L2, CAPN5, PNMA2, PLA2G4C, NR2C2AP, NR3C2, PCCB, C11orf71, OR10A5, HMGB2, EXPH5, TBC1D16, JHY, PKDCC, RPS6, CDKN2D, MOB3C, CCDC28B, KIF17, TMC6, MARCHF3, PSAP, TMEM50B, MAP2K3, TYK2, NHSL3, NCCRP1, CAMKK1, SPART, TMSB15B, DHRS12, SMG1, PPP2R5C, MLPH, ABCB8, IFI35, FOXE1, IL9R, DDX60, ANKRD29, CD300E, PATJ, FNDC11, PXMP4, SMARCD3, ZNF488, PRB3, ZNF862, DBP, TMEM8B, MAOA, NUDT7, TCEAL1, TSPAN4, ALPK1, ICMT, SNTB2, IFNAR1, NAV2, ZNF763, SH3TC2, INPPL1, KLF2, BORCS6, ZNF747, SIRPA, MAGEH1, DNAAF11, LAMC2, SOWAHC, COL6A2, MICAL3, RPS4X, CD2BP2, SYNGR3, YBX1, CAPN13, MAD1L1, MIEF2, ISM1, CD3E, PLEKHM2, SMIM45, HYLS1, CABLES2, WDFY1, SHC2, RNF112, CD247, SPACA9, ACADL, PTGR1, ZNF691, ISY1, KLHL36, C1orf52, NAPRT, SRSF1, KLF1, TMEM163, NUTM2D, MAT1A, KCTD18, CLIP3, PSD, THYN1, FOXD1, UROS, CEP63, NCF1, ADAP2, ARHGDIB, DGAT1, EMP1, TM4SF18, ZNF609, ZNF346, GRAMD4, ISG20, NINJ1, CES1, LETM2, PLEKHG5, HOMER3, MTSS2, MRAS, CRACR2A, PNMA6A, CDKN1A, BORA, RPGR, EBF4, SCARA3, CARF, LHPP, CTSH, BTN2A1, TEAD3, ADGRL1, CCND2, HLA-E, PPP2R2B, PTGER1, RASGRP1, ICE2, MNMIP1, ERCC2, DYNC1I1, GALT, XKR9, DOCK7, CDR2L, POLE, NR4A1, SFXN1, EPHX2, CKAP2, TNK1, HEXIM1, ARHGAP4, GPR37, TST, KRTAP19-5, EMP2, UMODL1, GHDC, YIPF5, TMEM200B, C1orf115, CTSV, CPT2, AP1B1, AKR1C3, AACS, SH3GL3, SV2A, VXN, ELMOD1, ULBP2, CEP72, PDLIM1, C9orf153, ZDHHC12, LAT2, ECE1, SYNC, PKN1, VMA22, ZGLP1, ATP10B, C16orf86, RBFA, EGFL7, BMP1, GCG, PINK1, EFCAB5, TCEA2, NAGK, ANGPTL4, ELMO2, VHL, AKAP8, SDHA, CD68, ZNF16, CA11, IL13RA1, RNF20, KRTAP23-1, EVC2, FRMD1, CEP68, CLYBL, GPRASP2, ZNF266, SP110, VSIG10, SULT1E1, GAL, CREB3, EPAS1, APOC1, CDS1, CRYL1, TACC3, SERTAD4, ANXA3, TAOK3, C1RL, RASSF2, MMP14, PIF1, GPAA1, METRN, NRTN, LARP6, MAGEA4, NPPA, STK32C, ERO1A, PHGDH, TSPAN15, ALDH2, ATRNL1, HOOK2, NUDT18, CENPK, MCCC1, LIMS2, GPC1, CDK6, TCIRG1, CORO2A, RRP7A, IER2, SEPSECS, ANKRD30BL, DOK6, TWIST2, UTP15, TLR3, MLST8, IQCC, SERPINA3, ZNF568, MAP3K20, SLC35B4, SNX10, OTUD3, BEX2, FAM222A, KRTAP11-1, ADGRG1, SOCS2, EPHB2, PWWP2B, COL16A1, TCEA3, GSDMD, PRP4K, FLI1, ITGBL1, TMSB15A, STAT6, MAPK11, NEURL1B, AOX1, ZMYM6, SPATS1, PCED1B, CSNK1G1, MAGEE1, CCDC88C, IDH2, LCTL, ISLR2, FBLN2, ELAC2, ZNF610, BDH1, KCNG1, LY86, JUP, MT1A, MST1, ORAI3, ATP6V1E2, ZFPM1, HIP1, LRRC59, TAMALIN, PRXL2A, HOMEZ, DLGAP3, RAB4B, CST3, ASTN2, KCNIP4, MT1B, TSKU, PMEPA1, IFIT2, AADACL3, HSD17B7, FAM25A, UBIAD1, LLGL2, LRPAP1, SALL2, TSKS, MVB12B, ZNF805, KRTAP19-1, ARID5B, SREK1IP1, GNL3L, IFIT3, GTF2H2C_2, N4BP2L2, BPIFB2, FBXL17, FADS3, ZNF814, RNF170, AK2, CFAP53, CHGB, VMAC, PIGL, ANO7, PARP9, SDHC, KNOP1, BMP4, RBCK1, RNF207, FBLN1, CEACAM1, ZNF717, SEC14L1, METTL21A, APBA1, ARHGEF40, PRUNE2, MADD, RUFY2, KIF21B, ZC3H6, TLX3, CIMIP2A, TBC1D22A, AVL9, PGCKA1, DNASE2, DTNB, IFIT1, SH3BP1, MYLK, KMO, ZNF618, PLEKHG3, LZTS2, NOP16, FTHL17, NR2F2, YRDC, FUCA2, SLC9A4, SNTA1, PIMREG, NUDT6, IQCN, LPIN3, PRKAR2B, URB2, CYB5D1, ST7L, B3GNT3, SPIB, PSMB8, PLEKHA4, HDGFL2, STEAP1, ENTPD8, AMZ1, ADAMTS6, HSD17B14, CD70, DIXDC1, LMTK1, MARVELD2, KRT32, PGF, DPYSL5, NME1, KLHL12, FBXW4, CDO1, RASGRP2, H1-10, CD82, GLB1L, KRT15, MRM1, ARMCX1, GCNA, FAXC, TIPIN, SMAD9, ADRA2C, ZNF587, CTSA, CD58, SPSB3, CTNS, CAND2, DHFR, ITGB2, RGS9, MGLL, DGKQ, PNMA5, GNB4, LMO7, ENTREP2, TOP3B, SUMF1, ITCH, OR2AG2, MPPE1, ZNF165, ATG4B, DCAF11, ROBO3, NPR2, LAMB3, CRABP2, TBC1D17, KREMEN1, TP53RK, RTN4R, DIDO1, RNASE1, WDR45B, IDNK, HAP1, BAALC, BBX, ADGRA3, C1orf54, WASF3, ACBD5, THOC5, H2BC18, KLHL22, OR5AS1, ATOSB, PI4K2B, FOXN3, MME, PNRC1, TMEM88, SLC12A2, PRB1, LAMP2, RIPPLY2, EPB41L1, FUOM, FXYD5, ZNF395, MRPS16, JAK1, STXBP2, TTLL12, TSPAN33, MYC, HOXD1, CCT6B, ADHFE1, NNMT, STING1, GPAM, CDKN3, DMAC1, ADAT1, MPZL3, IGSF3, DIMT1, PPIAL4G, C1QTNF5, NFATC1, LMTK3, MAN1C1, KLC3, KRTAP10-2, ATP8A1, AQR, TRIB2, RNF185, CLDN23, CLMN, PAPLN, CCNL2, CXADR, PLK1, ICAM1, TCEA1, NPFF, APOOL, MRM3, INTS11, GAMT, CCDC85B, UNC93B1, LTB, DNPEP, NDE1, WDR1, ITGB8, KLC1, TRIM4, ACCS, FAM110B, DDIT4, CLDN3, SLC49A4, NMU, SORCS2, SYTL1, EPS8L2, AGO1, PEX5, RFX2, ZNF48, PLCD3, CLMB, POLR3G, NUCB1, GMFG, ZNF2, ACOT11, MMP24, SCN3B, USP36, JUND, TMTC4, LDLRAP1, SELENOP, MT-ND6, IRF9, PHACTR1, SHKBP1, ETF1, C9orf50, ACP5, HCST, LMNTD2, MTF1, P2RX4, RCN1, CD86, KRTAP10-3, ATG16L2, ITGA4, CBX4, P3H3, DCAF6, LEAP2, CBLN2, KIAA2013, SMIM14, LY96, TRAF1, RXRA, AK7, NNAT, YPEL1, TAS2R60, ACP6, SLC1A1, ZACN, CREBBP, PTRH2, BEX5, PEX11G, OTOA, SEPTIN6, ALDH3B1, BEX4, CENPF, SHISAL2B, FBLIM1, GRK6, PLCXD1, CABYR, PLXNB2, KLHL29, TLR2, TAPT1, LYPD1, FAM120B, NUAK2, MT1H, KCNH5, HMGCL, LDAH, TMPRSS9, FAM120AOS, CLU, PPM1M, PPHLN1, COMP, ITGB4, ITGB7, FAR2, CEBPA, CCS, CNPY3, USP19, DUS1L, RAG1, NEURL2, RINL, VPS53, HRH2, SLC14A2, CPSF1, DPP7, MKNK2, TLNRD1, FLNC, AP3S1, HID1, HIVEP3, ASAH1, COL4A5, PACSIN1, ARRDC1, BANP, PIGQ, CFP, PLCG2, EXOC1, GDF15, OR5F1, LIPT2, TBX19, TRIM41, DOK4, ZNF658, FDFT1, PRTFDC1, NRIP1, RHOA, NUP210, AMOT, WDR55, TMEM45B, REPS2, ZNF697, FHIP2A, MOV10, GRIN2D, SEMA3D, TJP2, MYL5, IMP3, MROH1, AIP, SLC2A11, EEF1AKMT2, LCE1E, SMPD1, NUMA1, URB1, AEN, EID3, KIF3A, FHL2, OAF, RGCC, FAM53B, TP53INP2, TFRC, PELI3, SHROOM3, F8, GAS6, RNF222, GSTP1, JADE2, GJA3, IL4R, SLC6A8, KIF7, MAP1B, ZNF581, OPLAH, FBRSL1, TNFRSF10C, CRIP1, ACBD7, DDX54, ATG12, SLC22A14, PLPPR3, ADGRB2, YIF1B, PLCD1, NCALD, EFNB3, RRS1, EGFR, AURKB, MRGPRF, MSL1, SLC24A5, CORT, WDR45, LYRM9, SELENOM, PIP5KL1, SON, ANG, FTCD, NRN1L, TFE3, TOX2, MITF, PRPF18, NEB, CELSR1, TBCEL, KRTAP4-8, USP45, EIF2AK2, PUS7L, SIK1, PTPRS, CDCA2, MYBPC3, CDKN1C, FOXO1, EHBP1L1, MARCHF4, GRTP1, PLEKHS1, SCGB1A1, DGAT2, NADK2, PFN2, KCMF1, ZNF613, RTL5, RAB29, CHST15, ZFPL1, ESS2, MAGED2, RWDD2A, NXPH4, DDB2, GARNL3, OSCP1, CYS1, SLC2A3, GLIPR2, PGPEP1, ISOC1, SNX9, RAD51C, MAGEF1, MT1E, DHRS4, KIF4A, TRIM59, MSH5, PCF11, SPX, ANKS1A, RPS26, SNX21, CRYM, DDX24, HSD11B2, C3orf70, CYP27C1, MCTS1, ZBTB39, CYP1A1, CHRNA10, CCDC126, MAGEA2B, PSAPL1, FST, RAB26, SPOCK2, ADM, ZNF362, RPS29, ETNK2, ACSF3, NRP2, SDAD1, GAN, RAMP1, FHIP2B, KCNJ14, LSMEM1, RBM10, SMARCA2, SERPINE1, TRPC4AP, DMTN, FTCDNL1, PARP10, POU3F2, CBLN3, HDHD3, SGSM3, EEFSEC, PLAU, SIRT3, GNAZ, NMRK1, ARIH1, LMO2, ATP9B, RAC3, LIMCH1, NUPR1, PAK1IP1, ATP6V1C2, RTKN, TTI2, HOXD8, PLAGL2, TMEM219, TMEM187, SSX3, UCK1, DEAF1, STON1, PDCD1, IAH1, TAF5L, MPG, FOXK2, SLX1A, LRRC75B, OPRL1, ARL14, KCNK6, TFEB, MTERF1, STAU2, PAX6, IL23A, SGPP1, IDS, SLC25A51, YPEL5, PTPRC, SP5, ZNF518A, BCL7B, MAX, OR7C2, CDK5R1, SOX4, TRMT5, CITED4, ARHGEF18, OBSL1, CHID1, ESRRB, TM4SF1, SLC25A29, EXOC5, SERPINE2, ELAC1, TMEM35B, FGGY, FARP1, RPS6KB2, CASKIN1, DNAJB5, ARL6IP1, MAPK12, ACTL8, SLC35A3, TMEM108, OPHN1, HSH2D, IRGQ, LRP4, SYCE1, SMURF2, MIMS1, WDR13, DENND5B, DCPH1, ZNF880, STX17, RSPH14, TMEM198, STARD10, NIT1, CYTH2, EBPL, CGNL1, ZSCAN29, AKR1A1, KRTAP5-2, HECTD2, PDE2A, KRTAP4-11, GSDME, COMMD7, INKA1, TTC9C, ZNF768, SEL1L3, CFAP184, RAPGEF6, C19orf33, TDRKH, PRXL2B, MAP7D3, CD55, PKP3, CFLAR, EPOR, NAA38, NFAT5, MAF1, LRRC24, NUDT14, MCM9, BEND4, LAIR1, SP140L, SHF, MLXIPL, GNPDA1, PMS2, TRMT1, ROR1, CXCL16, MDK, TPPP, C7orf25, CATSPER1, GALE, ANKRD34A, APOLD1, ELOVL7, PSRC1, ARGFX, SPEN, STARD8, SMIM19, SLC25A22, NOTCH3, RIN3, TCF7L1, CXCL1, GLB1L2, TPGS1, CTU1, COX11, ADRA1B, KDM5B, IRF5, OR1D2, FOXRED1, MAP4K2, ATOH8, STK17B, HDGFL1, PIGZ, RSKR, PPAN-P2RY11, ZNF264, PTOV1, TCL1B, FAM89A, DNMT3A, ZNRF1, CSRP1, RBKS, EVI5L, BTG1, ANKFY1, PITPNM1, THBS1, CAMK2D, TP53TG3, EHMT1, PATL2, ARHGEF6, ATP2B1, ACTMAP, MLXIP, HEMK2, CCNJ, PTPN20, EIF5, SOX13, NOP53, FBXO32, ZNF627, CYB561A3, ARMC7, NDRG2, TRPC4, SAMD5, AGRN, IGFBP2, GCHFR, GTPBP4, MVD, RBM23, DSP, ST3GAL3, TSPAN12, NALCN, ZNF76, IFI44, TRPC3, COL10A1, CORO2B, MMRN2, PRSS53, NXPH1, RHOBTB3, FAM3A, SLC50A1, CACNA1E, PARPBP, TNS2, ZMAT1, HK1, POLR1C, IL15RA, CDK20, ROBO4, NOLC1, PPRC1, FBXO11, ZSCAN12, TMBIM6, ACTR1B, PLD3, CEP295, RNASE4, ESCO2, SH3GLB2, GAPVD1, TXNRD2, BCL11A, PCDH9, MUC6, IL1R1, OTULINL, ZSCAN31, BCL2L15, MYRF, TSPO2, MOCOS, ACSS2, NT5DC1, AGBL3, MAGI2, C3, SETD4, RGS19, ATF7IP2, DPH3, CFAP57, MAP1A, GYPC, KLHDC4, DCT, MBP, DDN, CD46, NDUFC2, APOE, CLTC, MEX3B, HERC5, RNF144B, SLC16A5, ITGA5, RPA4, TASOR2, OXCT1, LAMP3, HAPLN3, TIGD3, FGF2, S100P, TNFRSF11A, CRACR2B, AK8, KRABD3, PBK, TLE1, MOAP1, MESP1, SYNGR1, GSTM1, AMD1, ZNF254, KRTAP5-10, GOLGB1, POU6F2, GPR160, FAT3, CDC42SE1, ZDHHC13, APBB1, MRE11, MAP1LC3A, CCK, DAB2IP, ENTPD4

Column: 13014_2014_1171_MOESM6_ESM.xls-Sheet1-Unnamed_5
Caption: their matched H1299shRAD9 unirradiated controls. We found 591 significantly differentially expressed genes (p < 0.00**6**)  Additional file 6: Class comparison of genes differentially expressed in H1299 shRAD9 cells 4 hours after direct irradiation (corresponding to bystander negative). (XLS 368 KB)
Genes (509): NADK2, PHF6, HMOX1, H4C9, SLC25A45, ZKSCAN1, SOX2, DCBLD1, H4C15, TAB2, NAPG, AKIRIN1, PTAR1, HELLS, KCTD7, MAFF, MPDZ, VEGFA, DDX10, PRDM1, PTPN14, SIGLEC16, ADM2, KLF14, PPP4R2, ID3, BANP, TCAP, PPP1R3F, ESS2, ARRDC3, ZNF850, KCNG3, USP27X, RASD1, NXPE3, UBAP2L, AFF4, CSNK1G1, LPGAT1, SGO2, PAWR, CD14, AURKA, CDH24, BRWD1, SH3KBP1, TET2, MT-ND4L, STARD8, SMAD3, OPLAH, YBX1, PRPF38B, LARP7, SDAD1, CCSER2, SIK1, ZNF451, WWP2, ZNF480, PIBF1, CEP83, KIF18A, H4C11, WEE1, DIAPH3, ERI2, ANKRD13A, GTSE1, ZNF407, SLC30A4, SESN2, JADE2, ATP8B2, AP1S1, ARHGAP33, APLN, ATF6B, CHRNA10, FMO1, NUDT6, PSIP1, INPP4B, FAM161A, PKIG, ALG11, KIFC1, BET1, ESCO2, KCNMA1, ZCCHC17, ZBED1, UPB1, KCTD3, CDCA2, ELF1, TCEA1, NHLRC3, CEP152, BTG2, KNSTRN, PLEKHG5, RRBP1, RPL36A-HNRNPH2, GTF2A1, CCDC181, RUFY3, FAM161B, USP15, OTUD3, PDCD7, DCT, LSM14B, SLC67A2, LAG3, CEP85L, FGFR1, UTP25, TXK, PTN, RINL, PPM1F, MAP1B, C16orf78, EVI5, MSX1, SFSWAP, SLC35E1, MYSM1, CBX1, LIMS1, RABEPK, SERBP1, VAX2, SLC8A1, GTF3C4, ZNF260, MOB1A, TMEM50A, ING5, WDR31, TLNRD1, GOLGB1, TPTE, OTX1, H4C12, GXYLT1, CAP1, USP10, ARHGEF39, DLG1, SYT1, HJURP, HGSNAT, HOXB5, SCYL2, SPDL1, KIF13B, ANKMY1, PLAA, NCAPG, G2E3, RGPD6, MIER1, SLF1, CSF1R, AFDN, SPATA13, XRRA1, RPA1, ST8SIA4, EML2, DEPDC1B, CENPA, EPS8, FCHO2, S100A5, B3GNT3, MTCL3, BCL9L, ZNF326, ADGRL1, CLSPN, H4C8, CNTRL, SRXN1, MPP1, CEP350, SKA3, KIRREL1, MBTD1, HRK, IFNAR1, GLYAT, GPX8, CAMK2D, FBXO27, EIF4G3, CDC42SE1, IMMT, AKAP9, KCTD20, EIF3C, ZNF469, N4BP2L2, MYNN, PALM3, COG4, MKI67, RALBP1, ARHGEF15, PTTG1IP, ASNS, FCMR, TMEM201, MT-ATP8, FBXO43, STX16, STAG2, HRCT1, EHBP1, TAF3, CLMP, YIPF5, ASCC3, CHST6, EXPH5, HOXA7, BLZF1, WASHC4, CNEP1R1, NIPAL1, GAPVD1, BTBD7, H1-5, STYK1, SCRN1, SLX4IP, FOXD4, ZNF280A, MMP14, NEURL1B, CANX, CDC40, ZNF701, PARD3, NMUR1, TBL1XR1, DCAF8, USP16, SP5, EVPLL, MFNG, TRMT2B, ILRUN, CDC25C, GEMIN5, CDK11B, SPTLC2, ZFP36L1, ZEB1, ACP7, KRT80, SSH1, PLK1, SLC45A3, ZNF518A, GSTCD, RUMY4, PHF8, H1-4, GID4, RELB, NUAK2, PGF, FAM89A, CDKN2C, SLC7A11, APOL6, RACGAP1, THAP3, THOC2, ASPM, ANKRD11, SCN3A, ZBTB20, F2R, CXorf38, DRP2, DNMT3B, C15orf62, ZNRF1, ISY1, NFIC, SCN8A, CHAC1, HYLS1, QPCTL, CDCA8, PAXBP1, TCF15, BCHE, TAAR5, CENPE, CNNM1, MRE11, CDKN2D, KIF14, DACT1, MT-ND2, GCAT, LEAP2, SACK1D, PPHLN1, BRD8, NAV1, DNMT1, UCN2, PCF11, FAABTP, SH3BP1, KLC3, TCAF1, NR4A1, USP43, ARL14, DDX52, POT1, PTMA, SSB, CTNNAL1, BRCC3, PRR11, HNRNPA2B1, CALB2, ADD1, RIMBP3, ZHX3, IL18RAP, BBX, MT-ND4, H4C6, NCOR1, SNX1, KPNA1, HOXB2, RBBP9, NEK1, TRIM38, LENG8, TMEM138, KIF20A, NBPF10, HSD17B12, ATF3, EGR1, P2RY1, USP42, CPT2, KIF20B, PDAP1, SKIDA1, TRIM59, ARID5B, RTKN2, SMC1A, MT-CYB, MYPN, DNAJC21, OPN3, STK3, HMGB1, ZNF813, DTWD2, BMF, CREBRF, PPM1K, SPATA21, SORD, PAPOLA, KIF23, PRKAR1B, TMED4, TRIB3, PMEPA1, PNRC1, GDF15, MAN1A2, LCE1E, OSBPL2, MYLK2, FAM193B, PBDC1, BRD3, RHOQ, HOXA6, F7, ROCK1, KCNH2, PLAC8L1, CDV3, CCDC122, CDKN1C, SRP72, BICD1, NPEPPS, PSRC1, PER3, GPR75, MTRFR, DDX55, CKAP2, SERPINB9, C3, NRIP3, RNF157, SP9, NPPA, ATP2B1, WDR82, F11R, RABGAP1, TBL1Y, ZNF404, CEP128, UBALD2, METTL2B, PIF1, OR7C2, ARPP19, PLEKHA4, EPG5, BNC2, DNM1L, OSGIN1, TROAP, WDTC1, PARP1, RSPO3, TTC17, RAB3B, HERC2, COQ5, ATP10B, C1orf35, CDC42EP4, POLH, TLX3, TCF25, VGLL4, KRTAP19-2, EIF2AK2, SYNE2, UGGT1, ZNF396, HAUS5, ERCC6L2, PALLD, TYW1, ZDHHC21, TTC28, FAM110A, PARP14, ROBO4, ST3GAL4, ZNF486, IGF2BP2, PTPRC, PTPN11, BORA, OPA1, SF3B1, SH3TC1, APBA1, CCDC47, ARL6IP1, SRSF11, MSANTD4, CCNF, IRF9, HUWE1, ATP7A, RBM33, GJA3, RAB12, APOLD1, ALKBH8, BSDC1, MICU3, DSTYK, PRSS36, CCDC137, SP1, STX2, ZNF217, STK4, PPFIBP1, ABL2, SP2, LARS1, WHAMM, NDC80, POU3F2, C12orf76, GPATCH1, DYNC1LI2, CCNB1, SLC31A1
